Source: Rummagene, which extracts columns of genes from supplementary tables. Genes are given as human symbols even where the study used another organism, and not in the table's order.

Genes (159): IL6R, FLNB, ANGPTL4, ANXA5, STEAP3, ITGB8, EREG, ADGRG3, SESN2, TM4SF19, ALDOC, SLC11A1, CD44, ABHD17C, SLC43A2, SH3PXD2B, SCG5, IER3, TGM2, SMOX, UBE2H, IL1RN, INHBA, C11orf96, PPP1R15B, EHD1, HK2, CCDC71L, AMPD3, IL10, TNFSF14, MATK, ZBTB17, C1orf122, CXCL3, FAM124A, CD300E, KIFC3, ST6GALNAC2, CXCL1, DDX60L, CEMIP, LIF, LRRFIP1, NTSR1, SLAMF9, SLC22A4, ITGA5, PRKAG2, PTGES, SLC1A2, CSF2, TRAF1, GPR84, BCAT1, PLAUR, MEI1, MSC, UBE2D3, STX1A, ARL8B, MTF1, TM4SF1, AK4, TNFAIP8, PPBP, FLNA, PPIF, NT5E, ANKLE2, JAK1, CD109, HIF1A, P4HA2, SYNJ2, TRAF3IP2, ITGAX, IL1B, PLD1, WIPI1, TBC1D14, CCL23, ZNF281, HIPK2, LAT, NIBAN2, HIVEP2, RND3, C1QA, IFNGR2, MET, TMEM158, ATP2B1, PGS1, TNFSF15, KCNN4, SMIM3, SLC7A5, USP12, SIPA1L1, LRP12, IL1A, SGIP1, MT1M, ETS2, NFAT5, VPS37B, HEY1, SRGN, NFKBIA, SLC16A6, IRAK2, LDHA, MMP19, SLC7A11, ITGB3, SPHK1, COXFA4L3, SLAMF1, NFKB1, ANPEP, SLC25A37, C1QC, PMEPA1, SPP1, EDN1, SYTL3, THBD, ITGB1, CCL3L3, ZNF267, FNDC3B, MAP4K4, G6PD, CSNK1G2, MMP1, WNT5A, HS3ST3B1, TNIP1, UBAP1, SLC7A8, NCS1, LIPN, C1QB, FZR1, RHOH, SEMA3C, IL6, IL1R1, MSANTD3, MTHFD2L, RAPGEF2, RARA, MT1E, CXCL5, PDE4A, WTAP, CA12, C1QTNF1
Column: mmc4.xlsx-Macro-SPP1_genes-super-enhancer_regulated_genes

Genes (44): PLTP, TSPAN4, KLHL35, MRC1, MAMDC2, ARRDC3, FRMD4B, TMEM236, IER3, TMEM37, SH3PXD2B, RHOH, APPL2, RND3, CCL24, KLF9, C1QB, SMAD5, EPHB2, ARHGAP5, MAF, MERTK, SLC7A8, TBC1D14, C1QC, SLCO2B1, NFATC2, BBS5, SORBS3, SPHK1, TPBGL, DAAM2, C1QA, AP2A2, CCDC152, PDK4, RAB3IL1, TTC38, TRNP1, MMP12, CD72, STEAP3, SCN4B, SDC3
Column: mmc4.xlsx-Macro-C1QC_genes-super-enhancer_regulated_genes

Genes (15): FOSB, KLF2, PRKCH, FMNL2, RGS1, CXCL3, IL10, IL1B, DOCK4, THBS1, SLC16A10, CXCL8, CXCL5, ASAP1, CXCL2
Column: mmc4.xlsx-mono-_SPP1_TAM-Gene_in_Fig_3

Genes (14): CLN8, CCL4L1, TBC1D3H, CCL3, HLA-DMB, CCL3L3, RPS9, NPIPA1, ABR, ZBTB22, CCL3L1, TSEN34, IER3, HLA-DOA
Column: mmc4.xlsx-macrophage-_C1QC_TAM-Gene_in_Fig_3

Paper: PMC13669571
